Paper: PMC9201983 (part 2 of 2)
Source: Rummagene, which extracts columns of genes from supplementary tables. Genes are given as human symbols even where the study used another organism, and not in the table's order.

Column: DataSheet2.xlsx-Sheet1-A组
Caption: Click here for additional data file
Genes (2114): CD40 JAG2 PLXNA4 IL6 OBP2B CALCA FSTL1 PAK5 FCRL3 CARD8 PSMD2 MDK CBLC MEP1A GNRH2 HMOX1 FGF20 LTB F11R BMP15 KRAS CGB2 ARHGAP22 RNASE7 DIPK2B RAE1 ANGPTL4 VNN1 PRLR ORC1 DEFB1 OXTR NOS1 HRH1 MAP2K1 RGS16 COL17A1 CXCL9 CXCL3 KLHL21 APLNR ALOX15 SEMA7A SAMSN1 AHCYL2 KLRC1 IL1B PTAFR CD68 TREM1 NPIPB15 CLEC17A GALR2 ELAVL1 SHC1 RAC3 PRKCQ HIGD1A MAPK8 SLC7A7 ESRRG WNT5A TMSB15B MTNR1A HLA-DQB1 APOH ENTPD5 FUT5 CBX6 ACKR1 IL1R1 NPPC TNFSF15 KIR2DS4 ADCYAP1R1 HOXA1 HJV GRIN1 LTBP4 ANKRD55 TSHB CMTM3 DCSTAMP DEFB118 CREB3L4 NRG1 FGF3 PGC FOSL1 LHCGR SAV1 SSX1 CD180 FGFR1 AKT3 NR4A2 CD28 NFYB RNASE3 TLR8 MAN1A1 GAL TNFRSF6B UBA52 MPL NFKBIB EPPIN GFAP CD79B GKN1 BCL2L1 HSPA8 CSTB INHBC EFNA5 TKFC MC3R SERPIND1 CXCL17 MMP25 LSP1 HTR3E DKK1 PAK3 GABARAP OSBPL1A CD37 CCN1 SEMA3C PRLHR NCR1 CCRL2 MANEA PIK3IP1 BPIFB2 PGGHG SDC2 VAV1 GNRHR CCL27 TFEC MAP3K13 LDB3 CXCR1 ISG15 PLXNA1 FGF6 LIF GAL3ST4 ANGPT4 IL15 NOX4 PTN DSC1 PGLYRP4 LECT2 GAST NFATC1 SLIT1 ABCB9 IL13 MGAM CDC5L IL33 APOD SEMA3E VIP EMCN IFNA2 L1CAM IL2RG LIME1 GPHA2 TEK SCTR CGB8 XRCC6 RLN2 CETN3 ZNF222 REPS2 PLAU ARHGAP15 LTBP2 DHFR RBP4 REG3G RXRB CCL4L1 SIGLEC1 HS3ST1 CCND2 NR2E3 ANXA5 ANGPTL6 SEC31B HSD11B1 LTF COLEC10 PORCN OSM FGFR3 ADAM8 LAMP2 ADIPOR2 ACADM PASK A2M ARHGAP25 SORL1 LYZ SP140 ESRRB FGF4 STC2 CMTM5 FKBP4 DCD MX1 CMTM8 CCR2 HTR2B CASP3 FRMD8 CFL1 CTSZ MC1R PHLDA1 ANGPTL1 DDX17 BPIFB4 LEPR CLEC4M ACVR2A DEFB115 NR1D1 CAPG COL3A1 NDP GPC4 PTGS2 VAV2 HNMT GHR FPR2 MBP ROBO4 DEFB128 IFNA1 PTH2 CDK4 GDNF CD96 HLA-DRB4 IL3RA RPS24 LRRC42 CLEC10A TGFA CD27 TNFRSF10A GH1 SNURF SSTR5 SELE CCL19 FOXP3 P2RY10 FCRL2 SEMA4G FAS CCL25 NDUFB9 CRIPTO PGLYRP2 HAVCR1 PDGFC MS4A2 TANK CALCR NENF RAF1 BPIFC CSTA IL23R KIR3DL1 S100A16 CSF1 MAK WFDC2 CSPG5 PLXNA2 PRLH IL36B PTPN11 PROK2 SYK CXCL2 AGRP DEFB116 ERAP1 IGFBP5 CD53 TAP1 DEFB121 CD247 DEFA4 UPP1 IL22RA1 SPAG4 FGF22 EGF EPOR HGF THRA MACF1 IL18RAP SSTR1 TNFRSF14 NPPB SEMG2 EDN2 NR5A1 LRRC32 SMCO4 TGFBR2 IL26 RNASE6 KLRC2 PSMD4 THBS1 CD22 IAPP BCL6 AMHR2 NOTCH3 PTGDR2 MNDA RRAGD IFNA17 ELANE CXCR4 SLAMF9 FCGR1A NOX1 PIK3R5 SEMA4B NR2E1 MAN1B1 TOX4 ADIPOR1 GNLY VCAM1 LRP1 FURIN SEMA3D CDH2 DEFA3 CSHL1 HSPA1B C3 ATP10D NRP2 LILRB5 CCNA1 TAC1 RNF125 ARTN COL1A1 EDNRA SEC14L1 DEFB132 SAA1 GIP OPRK1 PTGER1 DLEU7 CIITA PPP3CA RNASE2 SYTL1 PENK CD84 LST1 PROK1 ITGB1 LIPA ATM MTNR1B GRP RELA IL3 ADRB2 BCL11B BMPR1A SLC6A4 BPIFB6 TRH PIK3R1 IFNA6 FOS SFTPA1 CD6 FABP4 OGT S100A12 CMTM2 ISM2 GMFG UBR1 IGK GUCA2A TYMP TNFSF12 IFNE GRN TGFB2 FTL HSP90AA1 IGF2R RAET1E ANGPTL3 CLEC5A SHE IL21 S100P DEFB113 CCL15 MICA CD47 CD300E DEFB125 CCL17 SEMA3A OGN NPFF CREB5 IL20 AREG FFAR2 PALMD MS4A1 DAB2 RLN1 KCNH2 ENG GDF11 LCN9 IFNA21 PDIA3 PTPRC CETP ITIH2 LONRF3 BMPR1B NCOA4 CFHR3 FGF23 FCRL5 STAT1 IL10 CCL20 ACO1 BPI BRD8 SECTM1 ATP6AP1 KLHL22 AHSA1 MYCT1 OGFR PSMC5 CD1C FCGR3A CHIT1 TMPRSS3 LTBP3 GADD45B SIGLEC10 S100A7 PPP3CB CCR4 IRF9 BHLHE41 CXCL6 PCSK2 PSMC3 HNF4G CNTFR PTPRB NR4A3 LCN6 IL12RB1 GZMB SEMA5A CCL14 CSF1R TREM2 ITGA4 EMP1 NR1I3 CCL8 FCN1 PPFIBP1 NOX3 DHRS11 CSF2RB CYTH1 HSPA1L GPER1 CXCL12 BST2 RIGI S100A8 AGT IFT80 ALDH9A1 ZBTB10 RORC RXFP3 CCL22 CD244 CDH1 PI15 TIMM13 IRF1 IGF1 PLTP CXCL11 INHBE NR2C1 PTH2R CD4 OASL NCK1 DEFB127 LHB S1PR1 PNOC IFNLR1 SKAP1 NTRK1 ABCB4 IL27 LIFR ELN NAALADL1 IFNG LCP2 FGF17 CDK6 ZEB2 HTR3A IL36G HESX1 TYK2 SORT1 DEFB105B EXO1 RAET1G HUNK PAK1 NR1H2 SLC7A10 VEGFA INSL5 VEGFD NFATC4 ORM1 APOL6 UBXN1 CGB5 PDE4B OLR1 OXT AGTR2 IFNK GCG IL1A C1QC GSK3B FBXL8 IL20RA HCK IVNS1ABP TNFRSF17 FYN PAK6 CARD11 EMP3 RFXAP BMP1 ACVR2B ZYX FSHR EDN1 NR2C2 CLEC4C KIR3DL3 APOBEC3A GALR1 FN1 KIRREL1 SMPD3 CCL26 HDC KRT23 CTSS CD33 TMED2 PSMD14 TPK1 RFXANK RASGRP3 PDGFB GALP NDRG1 ERAP2 IFIH1 KLRK1 GATA2 DEFB114 INSL6 PF4V1 CFLAR PSMD11 BMX DLC1 NR1D2 GMPR PTK2B SP100 LMNB1 FCN2 MCHR1 MOCOS CMTM4 BTNL8 BRAF KIR2DS2 C8G PGF FGF8 PPARG KIR2DL2 CHST7 PLCH2 PSMD13 EBI3 NUCB2 RBP1 CREB1 CDH12 GPR17 IL24 AVPR1B LGR6 IFNB1 ESR2 SRA1 RHOA GFPT2 SEMA3F AKR7A3 ABTB1 TFR2 IL31 IL7 DEFB131A GFI1 IKZF1 DPP4 HLA-DQA1 ADAMDEC1 SELP TINAGL1 KNG1 DEFB124 LCK BCL10 TRIM22 ELMO2 CALR STAB2 CD300LF IL17A GAB3 HECW2 CNR1 PF4 S100A1 FCGRT CYRIA AHNAK KITLG CRLF2 NCK2 LCN2 CD7 TNFSF9 FCGR2A EDNRB NTS HSPA6 AMPD2 REN S100A9 UCN3 ABCB1 IL36RN CKLF PGLYRP3 TRAF3IP2 PDPN TMBIM6 OSTN TNFRSF25 RABEP2 ETS1 NTN3 ZNF263 RNF141 CTSD MANF DEFB126 PPP3R1 PCSK1 TLR7 PPY TLR3 PPARD LYN PGLYRP1 GPR33 SOCS3 PLA2G7 THRB SLC15A3 PLXNB3 TNIP2 FABP5 THPO IFI30 ITGA2B LBP CANX BECN1 S1PR5 CTSG CTLA4 IL16 IL11RA RAC1 FBXO30 COLEC12 CCN2 IL27RA CD72 MRC1 EPO UCN2 GDF3 S100B DEFB130A IREB2 BTN3A2 TACSTD2 PLXNA3 MLNR EXOC6 IFNA13 AGTR1 BPIFA2 CYLD PTX3 ANGPTL5 IFNA8 IL23A INHA STAC APLN PLXNB2 CXCR6 DPYD NPY ADGRL4 TLR9 SHC4 UCN PLSCR1 TNFSF11 APOBEC3H PDGFD WNT7A STAT5A C5 IL11 CMA1 NRG4 BPHL FABP9 IL34 SOS2 COL4A4 DEFA6 FCRL1 IGL POMC FRAT2 ECD TNFRSF4 CD19 ESAM IL32 EPN2 CDH3 PTK2 MET S100Z ORM2 GUSB NFKBIZ HIC1 CCR9 FGF2 HDAC9 OPRD1 BMP8A TREML4 TNFSF13B HSPA2 DEFB103A TMSB4X MMP12 MBL2 ITGAM ALCAM PGR CCL1 METTL21A HLA-DOB LEFTY2 SP1 CHI3L2 ST6GALNAC4 TGFBR3 GRK2 MIF PHRF1 RRP12 MS4A6A NFKBIE CBL GPSM3 TYROBP NRAS CXCR5 SOS1 MASP2 NR0B2 INPP5F COX7A2L HMGB1 KIR2DL5A ETV3 PSMC2 HTN1 KRT80 DUSP6 NLRX1 EIF1 MMD ADCY9 GZMA ST8SIA1 ISG20L2 PQBP1 LGR5 ROBO2 FLT1 ACAP1 AZU1 ADRM1 CDK5 TPT1 SKA1 PKD2L2 HHEX DACH1 CAMP IL6ST C2CD4A CACYBP GDF15 NR6A1 BPIFA3 CRIM1 IFNGR1 LGALS1 CCDC88A TUBB3 C2CD4B FGA IL4R FZD3 RALB CAT IDO1 RRP9 FGF5 IKBKG AEN PROC TRPM6 FUT4 UGT2B17 ABCA1 IL9R METRNL UQCRB ADAM28 HTN3 SLC25A37 MMRN1 NRG3 NODAL NR1H3 NOD1 SLAMF1 ADGRE1 GPR137B CSF2 RXFP1 GDF2 S100A13 KLRG1 FAM174B TXLNA CCR7 IFNW1 TYRO3 IL36R BACH2 HNF4A ICOS MYDGF DGKH OPRM1 MC5R HLA-DRB5 ADIPOQ ANGPTL2 PMP2 RETNLB RAB1A CER1 CDC7 CLDN4 GPI RBP7 PPIA SDC3 FCER1G PLXND1 RAET1L PAK4 NCOR2 MICB ZNF324 EVI5 SH2D1A KL CDC25C NCR2 JAK2 KIR3DL2 OSMR CENPF NIPSNAP3B CFP ITGAL XPO6 H2AC8 SIRPG NFAT5 LCORL CLCN5 CLIC2 SDCBP CCNB1 TBX21 EREG LAIR2 PDK1 CRP PDCD1LG2 KLRC3 IL2 CR2 DAPP1 IL7R TNC COL6A2 GZMH PDCD6 CSF3 KLF5 STAT5B CD200 ST3GAL6 MROH7 SEMA3B RCAN3 TNF ALDH1A2 LTC4S HDGF IL31RA SEMA6C FABP3 TNFRSF12A FPR1 NR4A1 PRKCG C1orf162 LEP FGF7 PKM SEMA4C XCL1 DUSP14 CCL4L2 IGSF6 SCN9A GPT2 NR1H4 CRH PTH1R BTN2A2 HTR1A NKG7 BMPR2 HAMP SLIT2 HDAC1 RXFP2 DOCK9 XCR1 FCRL4 MYL6B TXK NPL MAST1 LEF1 CMKLR1 KRT86 DEFB112 HDGFL3 IRF7 CRTC3 TAL1 IL33R PRKCA RLN3 CD3D HTR3B CDH5 CLEC14A GMFB IL17C RORA ICAM2 OFD1 BPIFB1 MARCO ITK IL17D GLP1R FSHB INPP5D MAP2K2 IL5RA HAL ESM1 ITGB4 CCL24 TRIB2 MYC ACVRL1 CELA1 PNPLA6 ITGA9 ESR1 IL6R PAMR1 MPO IL10RB CD320 RXRA AICDA JUN FGF21 VIPR1 TNFAIP3 TAGLN SPAG11A GPHB5 IL36A CCR5 ZNF442 GPR27 CGB1 ACVR1C IFI16 TNFAIP6 CD79A RENBP C1GALT1C1 CCL3L3 JAK1 HEY1 GHSR ADA2 IL17RB UTS2 PRSS23 TNFSF14 F2R SLC11A1 TIGIT ACP5 SFXN3 DMBT1 AIF1 S100A5 DEFB4B FAM3C CNPY4 KIR2DL3 LOC102724971 BPIFB3 RNF128 INHBB ACTR3 CD59 LACRT ARL1 ILK HLA-DPA1 GRB2 GIPR UPK3A S1PR2 TAFA1 IL12A PTGER4 FADD PLAAT4 LANCL1 CMTM1 AIM2 CXCR2 CLC ATP6V1A ZCCHC2 IL21R VAV3 NRP1 CHST15 FZR1 PTRH2 CMTM7 TRHR MEFV MC4R CTBS DLL4 TBK1 B3GAT1 PDGFRL HLA-DMB SLC29A3 FAM3D GPR18 CDA SOX5 HVCN1 DEFB119 CYP27A1 HLA-DOA KNTC1 FCER1A CD36 EIF3M GDF6 FCRLA SEMA4F SDC4 AKT1 KLRD1 NPPA MARCKSL1 IFNAR2 VWF HBEGF IGF2 ACKR3 C5AR1 BMP6 CCL2 BMP10 TNFSF8 WFIKKN1 CD109 RTKN2 TRAT1 CEACAM8 ENPP1 CCL11 BLK PRDX1 AKT2 FCGR2B MMP15 PTHLH MAGED1 CHGB IRF5 MAP4K1 TIPIN IL10RA CCL16 CD83 DEFB123 PPBP RIPOR2 FCAR GCGR IL15RA GLIPR1 ZC3HAV1 ELMOD3 EXOSC9 SH2D1B ARG2 CTSL IL17RE VTN PLA2G2A LAMC1 KIF11 SMAD4 DHX58 LTB4R IFNL3 RBP5 PLAUR FZD2 HLA-DRA SEMA4A DBNL SEMA6D ESCO2 TYR ULBP1 PTGER3 KLKB1 RPS7 CD207 DCK EZH2 PLCG1 TNFRSF13B BST1 STEAP4 ATP6V1B2 IL2RA TSLP MAPK1 GDF7 CD63 STAT3 IL1RAP ADAM12 MC2R APOBEC3F BCL7A SLC12A1 ESRRA SFTPA2 IFNL2 CXCL13 PSME1 CLTB AMPD1 MR1 IL18R1 CD1B HAPLN3 TCL1A GDE1 STING1 NOD2 HLA-G TAPBP SIGLEC5 CXCL8 GDF9 CCL18 PLXNC1 GZMM BZW2 PAEP MAP4K2 ANKRD22 RBP2 AQP3 RNASEL CD101 FAM124B TNFRSF18 CD302 CGB7 SKIC2 RETN TMSB10 PDGFRA MFAP3L ARVCF ITGB2 TAFA2 C5AR2 RDX KDM4C EED ERBB3 GHRHR NR0B1 PILRA CXCR3 B3GALT2 FRMD4A CASQ1 ST8SIA4 INS NFKB1 CHRM3 AQP9 MAP3K14 YBX2 PRTN3 TPM2 MCHR2 CD151 ASB2 IL18 IKBKE KLHL7 TRAF3 SOD1 DOC2B S100A7A NOL11 LMBR1L SPINK5 CSH1 ACVR1B MICAL3 MAPK14 SCG2 THUMPD2 ARAF CD1E UBD VNN2 NIBAN3 BEND5 CLEC7A HFE PDCD1 HLA-E GBP2 BMP5 S100A11 COL23A1 ACTG1 ACHE LTK TNFRSF11A IFNA5 CLIC3 DEFB107A CLEC1A NR5A2 JUND DUOX1 TAP2 FGF10 ZC3HAV1L UMODL1 SH2D6 ADAMTS3 ABCD1 CD2 UBASH3A FCGR3B MUC4 PLEK CRHR2 CRABP1 NRTN ALDH3A2 DEFB136 CD160 OAS1 RUNX2 FGFR4 ABHD3 CCR10 EGFR PTGFR CHUK PSMB8 TRIM27 AGA SPIB S100A2 B2M PTGS1 CHGA PTGER2 MX2 RORB TAFA4 LGMN PIK3R3 BLNK PIK3R2 TCF7L2 SIGLEC14 DEFB106A CCL23 IL17RA IL17RC HS2ST1 PSMD8 C3AR1 P2RY14 PPP4C QRFP CALD1 IL17RD CSRP2 APOM ALB FABP12 ZAP70 ICAM3 DEPDC5 TGFB3 INKA2 ACTA1 CRHR1 ENC1 CD14 IL12RB2 SIGLEC8 GHRL MAPK7 TNFRSF10D OSGIN1 RPL10L FABP6 DUOX2 KDR DNAJC12 CCK GPR25 CDNF AHCYL1 DENND5B TMPRSS6 SLC2A6 SPCS3 SDC1 CSF2RA ATIC NEDD4 APOBEC3C CLEC4A NTF3 VEGFB MSR1 GALR3 HRAS IARS1 NFATC2 BIRC5 IL37 GLP2R MALT1 RARA CST4 PAX7 KLRF1 HRG RARB FGFRL1 CDC25A JAG1 TSHR TOR2A TAPBPL SRC NR2F2 DYRK2 ANGPT1 TRPC4AP FAM3B TNFSF10 TK2 BMP3 NUF2 PSMC6 CSK SMPDL3B GDF1 PTGES2 SEMA4D CXCL10 CRIPTO3 SETD7 GNRH1 GHRH HHIP NAA16 CSNK2A2 KLRC4 AVP ACTN4 LILRA4 NCR3 LCN12 FGF19 FERMT3 MIA CCR6 IL22 VGF LCN8 CTPS1 THBD PPARA NME8 P2RX5 HSPA4 MMP9 MPZL1 SLC22A17 DEFB107B NOS2 SAA2 BCL6B IGF1R IL13RA1 AVPR1A SLC40A1 FOSB MMRN2 TAGAP BARX2 CRISP3 LRSAM1 KIR2DL4 C1orf54 HLA-A TMSB15A GNG7 CNR2 LAT IL38 VIM LCN10 CX3CL1 SIGLEC7 LTBP1 IL25 GNAI1 TNFSF13 FCGR2C RAC2 BMP4 IL1RN CPA3 BTC CXCL1 PGRMC2 LTBR FGF9 PEAR1 HLA-B NFATC3 TFRC DUSP2 DES GH2 NR3C2 TNFRSF11B TNFRSF10B IL17F ABCC4 DDX55 HSPA5 RUBCN NEO1 FGFR2 RASGRP1 HLA-F CEBPA LCN15 PRL HLA-C CTSE CDC42 PRC1 TNFRSF1A NFYA IFNL1 TIE1 LCNL1 FUCA1 CD5 ARRB1 SBDS ARHGAP10 HLA-DMA S100G EPB41 ANGPTL7 FASLG NR1I2 TACR1 IL4 CRLF3 TNFSF18 PDGFA NMBR SERPINA3 NFE2 NR2F6 HCST GDF10 IFNA7 CD1D LALBA ADRB1 BIRC3 SIT1 NUDT6 PTGDS DAB1 FGF11 GATM SLPI CCL21 ADM2 CALCB PTH IFNA16 F13A1 FLT3LG SHANK3 COL5A3 MZB1 SST BRIP1 NFKBIA SEMA6B TMSB4Y MAPK3 FGF1 AMH INHBA CDHR1 SLA GATA3 TNFRSF10C GLUD1 MLN CD40LG RCSD1 IL18BP DYNLL1 LILRA5 LEAP2 GASK1B BDNF CX3CR1 PRDX2 RYR1 PDGFRB CHI3L1 NGFR CAPZA1 DAPK1 F2RL1 DARS1 FABP7 NTF4 PSMC4 IFITM2 INSR S100A3 EDN3 SEMA3G BMP8B GSTA4 BTK DCAF12 KIR2DL1 PDF CEMP1 SEMA5B CDK5R1 HDGFL2 EGR3 RPS9 MLST8 IL20RB VIPR2 CRLF1 KCNG2 ASGR2 SLC7A2 UTS2B CXCL16 SLC35B3 RELB TNFRSF13C CCNA2 AP3B1 CRABP2 GPR32 CD209 IFNAR1 TGFBR1 UNC93B1 LILRB3 IL2RB PSMD1 CD81 PLXNB1 TNFSF4 PLCG2 CYSLTR2 IL22RA2 CAVIN2 NPR1 IFNA10 CCL28 NFATC2IP RSAD2 TEP1 TNFRSF19 HK3 CD74 DEFA5 CD52 CCR8 DEFB129 PSPN PSMD5 WNT5B IDH3A CXCL5 CAMTA1 FST CD300LB PDYN SCGB3A1 FGF12 REG1A GM2A COL4A1 TTC38 IFNA14 TNFRSF1B HIVEP2 SIGLEC6 ROBO1 DEFB106B IRF3 CA2 SH3BP2 VEGFC COL8A2 DEFB108B EIF4A1 IL9 KIR2DS3 FES DEFB103B IL13RA2 ULBP3 RABEP1 IL19 HLA-DQA2 HSP90AB1 FGF16 S100A4 KANK2 FGF18 MASP1 FCRL6 TLR1 CXCL14 ATP5F1A WIPF1 GPX1 ROBO3 AXL SIRPA AZGP1 CYSLTR1 SELL TNFAIP2 LGR4 PI3 TRAF1 DEFB134 KIR2DS5 APOBEC3G HSPA1A AMELX CCL4 AIMP1 GBP3 ZCRB1 TEC ATP5MG FABP1 STC1 IL5 PRF1 IKBKB TNIP3 INS-IGF2 PIK3CD CTF1 CTSW CGA AVPR2 GPRC5C LPA PMCH BBS12 TLR2 SERTAD2 CLCF1 DCN NCAM1 DEFA1 CNPY3 XCL2 CCL13 NOX5 CD3G CD8B CHST12 TNFRSF9 P2RY2 ABAT CLEC11A FGF14 ITGAV PAK2 CD48 LIMS1 MINPP1 CCL3 MAP3K8 PSMD7 BMI1 TG TREML1 RAB27B PIK3CG CCR3 FABP2 TNFRSF21 BCL2A1 LOC105379528 SLURP1 CD1A AR HSPB6 RGS1 P2RY13 PDIA4 FGR STX4 IL12B CDKN3 CD55 HLA-DPB1 CALCRL CD86 SEMG1 ANOS1 TOP6BL OBP2A TGM5 DEFB105A PDE6C TCHHL1 LTA CCL5 C5orf15 LEFTY1 TAFA3 EAF2 RPL37A ZNF286A STAP1 S100A10 PSME2 SHC3 CSRP1 SLC10A2 SSTR2 PARVG FGF13 CCT6B F12 LTB4R2 NPAS1 RAB38 BMP2 CCL3L1 LAMP3 USP9Y GDF5 ADAMTS12 TAFA5 SLC18A2 CPM GLS2 NCF1 MUC5AC ANK1 SHMT2 ANXA6 IL1R2 FLT3 SYNM AMT ILDR1 B3GALNT1 CD3E ADGRG3 TLR4 CD38 MXD1 CRYBB1 MDH1 TRIM5 PSAP NEFL HELLS LCN1 SPP1 BPIFA1 NGF CTSB PSME3 HTR3C CASP5 ZNF165 ZNF135 TRAF4 PIK3CA IFNA4 CMTM6 ADAR ECPAS INSL4 CYBB R3HDML MAPT IL17B ASGR1 DAZAP2 PML TRADD GREM2 PIK3CB CCR1 PSMD3 DEFB110 CEACAM3 CD8A RXRG GEMIN6 PROCR NAMPT IFNGR2 FIGNL2 EPHA1 PSAT1 PYY CRTAM AKNA CD69 PSMC1 HTR3D SIK1 FLT4 GSS BASP1 IGH LMBR1 IRAG2 EPGN SH3KBP1 PSMD10 TNFRSF8 STAB1 DAPK2 ADGRE3 CD70 GZMK NR3C1 ULBP2 INSL3 AGER RBMS3 NFYC CCL7 PTGIR BID PLA2G4A PTGDR GRAP2 IFITM1 COL6A1 ISG20 SOCS1 MAVS HLA-DRB3 DAXX BMP7 ADM OPRL1 CHP2 APOL3 TEX264 PSMD6 SEMA6A CORT VDR NRG2 GPR183 CBLB PPP3CC GPR65 PELO SHC2 ATP5F1B TOGARAM2 MSTN SCT PPP3R2 PLA1A RARG NPR3 REPS1 GREM1 PRKCB DRC2 MSRB1 TREML2 PDIA2 HLA-DRB1 KIR2DS1 CNTF CRTC2 PTPN6 CSE1L S100A14 CYP27B1 SIGLEC9 ICAM1 NR2F1 EIF2AK2 SPAG11B CLEC9A C1QB TGFB1 AMBN VEPH1 ICA1 BCL2 SFTPD RFX5 S100A6 DEFB104B RETREG1 TXNIP KIRREL3 BCL3 DEFB104A CSH2 CSF3R NMB

Column: DataSheet2.xlsx-Sheet1-B组
Caption: Click here for additional data file
Genes (519): SLC12A8 GFI1 ZBTB10 TNFRSF10C IL12RB2 EPB41 ARRB1 AZU1 CD1C PPBP ADAM28 PDK1 PCDHA5 CHI3L1 COL8A2 PPFIBP1 LAMP3 TEP1 NAALADL1 NPAS1 CSF2 CD1D FCN1 NTN3 MMP9 CAMP TCL1A RIPOR2 NKG7 SEPTIN8 RPL10L LHCGR CD19 IL1A SLC7A10 AQP9 GAL3ST4 GZMA DHRS11 H2AC8 CREB5 GYPE SSX1 TTC38 PLEKHG3 SMPDL3B CCL18 BCL11B CCL7 CRTAM CXCL9 TRAT1 CCL23 ZNF442 ALOX5 CD79A HAL ABCB4 GASK1B SEPTIN5 TPSAB1 UBASH3A ASGR2 KIR3DL2 TNFSF14 PIK3IP1 TREM2 CTSG PLA2G7 MAP3K13 GZMM RNASE2 CD1E FCER1A RYR1 CLIC2 FPR1 C1orf54 IL26 ADGRG3 FCER2 HESX1 CASP5 IL12B CDHR1 SIK1 TNIP3 ZBP1 ACAP1 KIR2DS4 SOCS1 NOX3 ADAMDEC1 GNG7 ST6GALNAC4 BEND5 CCR7 BHLHE41 BST1 LTC4S CD28 SAMSN1 CD80 APOL6 FZD2 BIRC3 CD2 PTGER2 CD69 CD3G CLEC10A IL3 SLAMF8 HLA-DOB CD72 IL4R PTGDR NMBR PBXIP1 MAN1A1 KLRG1 TOP6BL KLRD1 APOL3 SELL SH2D1A ASGR1 TLR7 SIGLEC1 TNFRSF11A IGSF6 ADGRE2 ICOS PGLYRP1 GPR65 GPR18 BARX2 NTRK1 MBL2 CXCL10 FCGR2B MANEA TCF7 CCL4 CCL14 MEFV FAM124B LAT CD37 STAP1 DSC1 MAP4K1 PAQR5 CD300A FASLG ALOX15 GRAP2 PLEKHF1 HHEX CEMP1 CMKLR2 CD7 LIME1 S1PR5 ARHGAP22 CLEC7A TRAF4 NME8 DENND5B GPC4 P2RY14 KLRC3 MAP4K2 WNT7A NLRP3 RGS13 FZD3 MZB1 CDA RGS1 EBI3 PLCH2 IL33R SLC12A1 RENBP IDO1 FLVCR2 COLQ LAIR2 ZNF135 LY9 GZMK EGR2 TGM5 CCL1 CA8 TNFAIP6 CCL5 IL7 TREML2 RASGRP3 IL21 BACH2 TNFRSF4 NOD2 CCDC102B NR4A3 UPK3A CSF3R CD22 C3AR1 CD38 NIPSNAP3B CRISP3 TRPM4 MAST1 CXCR5 HCK APOBEC3G NCR3 MS4A1 DHX58 IRAG2 RASSF4 MEP1A MARCO SP140 MS4A6A ZFP36L2 RNASE6 EAF2 KLRF1 TMEM156 INKA2 TEC CD3E RASGRP2 TRPM6 ETV3 SLCO5A1 HSPA6 DPP4 SPOCK2 LAG3 RUBCNL TNFRSF17 SLC2A6 ANKRD55 MNDA CLEC2D NCOR2 GPR183 ADGRE1 TXK FAM174B DEFA4 LY86 CCL19 P2RY13 S100A12 ADAMTS3 CCR2 KLRC4 REN MACF1 FRMD4A BANK1 IL17A CXCR2 KCNG2 C5AR2 SLAMF1 ETS1 IL18RAP MMP12 ST8SIA1 KIR2DL4 GIPR TRIB2 CCL22 HDC AIM2 IRF8 HOXA1 BRSK2 REPS2 SKAP1 CD33 BLK VPREB3 OSM SCN9A PVRIG ICA1 CLC PDE6C PAX7 RALGPS2 CD27 SIRPG LST1 VNN2 DUSP2 PDCD1 CD86 CCL8 ZAP70 CEACAM8 WNT5B PRF1 ITK HPGDS HPSE DCSTAMP KYNU CXCL13 FOXP3 CD209 NPIPB15 LCK MSC IFNG BCL2A1 TMEM255A IL5 CD8A GSTT1 HLA-DQA1 LILRA3 KCNA3 C5AR1 FCGR3B CXCR6 GALR1 HIC1 FLT3LG RSAD2 KLRB1 PRR5L IFI44L GZMH EFNA5 P2RX5 IL1B CMA1 PTPRCAP MICAL3 CD247 FCMR KIR2DL1 ANGPT4 AIF1 CD4 PADI4 MS4A3 FPR2 MARCHF3 SLC15A3 CCND2 CD180 SPAG4 CD79B RADX FBXL8 DEPDC5 TLR2 APOBEC3A VILL UGT1A8 NPL EPN2 MGAM CHST7 PNOC TNFRSF13B GPR19 SIT1 PMCH CYP27B1 CD244 NCF2 CST7 ATP8B4 IFNA10 BMP2K GPR171 ORC1 CCR3 FRK MXD1 FRMD8 CCL17 CPA3 FES P2RY10 CD1A LTA CXCR1 LILRA4 BTNL8 IL9 RAB27B CD3D BPI ZNF324 ADGRE3 CTLA4 UGT2B17 CD1B CXCL11 CTSW ADRB2 LEF1 DAPK2 CR2 HTR2B DPEP2 MMP25 IL7R IL2RB RCAN3 GPR25 ACHE SERGEF CXCL3 CYP27A1 ST3GAL6 PSG2 CFP PLA1A BFSP1 LILRA2 CCR5 HNMT CEACAM3 CDC25A CDH12 MYB TBX21 RASA3 CLEC4A MROH7 PTPRG P2RY2 TSHR P2RX1 CD40 PASK FCRL2 CCR10 CCL13 PGGHG IL4 ZNF165 MAK GNLY GZMB CSF1 ZNF286A RRP9 CHI3L2 STXBP6 AMPD1 PTGIR CD68 ZBTB32 PRG2 CCR6 CDK6 CD40LG KIRREL1 MAGEA11 CD160 CCL20 TLR8 FFAR2 STEAP4 SEC31B IL18R1 SMPD3 CRYBB1 PDCD1LG2 FOSB CXCL5 HK3 ZNF222 SPIB ELANE IL5RA CHST15 IL2RA RRP12 DGKA KLRK1 TYR HRH1 BCL7A LILRB2 MAP9 NFE2 VNN1 SKA1 CD8B PKD2L2 CD70 CD6 BRAF CD96 FPR3 ABCB9 EPHA1 QPCT DACH1 LTB GGT5 TREM1 MS4A2 ACP5 CD5
